Paper: PMC11208690
Source: Rummagene, which extracts columns of genes from supplementary tables. Genes are given as human symbols even where the study used another organism, and not in the table's order.

Column: fgene-15-1377275.nxml-TABLE_2-APA_regulators
Genes (6): CPEB1 CPSF1 CSTF2 PABPN1 PAPOLA RBBP6
